Paper: PMC10983874 (part 4 of 7)
Source: Rummagene, which extracts columns of genes from supplementary tables. Genes are given as human symbols even where the study used another organism, and not in the table's order.

Column: media-4.xlsx-Random_Subsets-Set_5
Genes (2276): CKAP4 RNF135 HSF5 LONRF1 PHLDB1 IPCEF1 KCNQ3 PLA2G15 MDGA2 KLKB1 SGSM2 NBEA SNRNP35 SMAGP ACAN LRRC55 IGFBP5 DYNC2LI1 HSPB3 KLHDC10 CLDN11 CYP46A1 TOB1 GOLGB1 ZFYVE16 ERC1 PLEKHO1 DPEP2 SIAE EPHB2 DNAJC10 ALG14 SRP68 FBXL2 PAFAH1B3 SMG7 HCRTR1 SNX19 RFNG PRP4K MXRA7 SLC7A7 NDST1 MGRN1 INPP5A FAM193B COTL1 CHN1 MADCAM1 CRHBP MRO PTP4A3 JUP SERPINB6 STARD8 GEMIN6 PRPF6 CDH20 NEDD1 RACGAP1 TRMT11 ERRFI1 PMP2 GFPT2 PARP2 LRRC34 ABI3 CHRDL1 PRRG3 MVP TAGAP VAMP2 KLHL29 DTX3L HNRNPC MLC1 ZNF415 HPCA KCNE3 NBAS PML KCNJ3 TRIM41 CHST10 YWHAQ TPPP3 NELL2 PCDH19 COPB1 ATP6V1C1 IKZF2 ZNF273 AKR1E2 EEF1A2 GNB5 ABI2 IGFBP7 FBXL7 UIMC1 TMC7 SNED1 HSD17B14 UBE3A NUP98 UBAC2 ZNF423 CPN1 MOSPD2 IFI30 MFAP3L AHDC1 ATL1 ZNF678 CACNG3 LDHAL6A SRSF8 WDR12 MAEL BATF YWHAB SLIT1 DNAJA1 WDR83 PON1 C9orf85 FZD7 TSNAXIP1 ASB3 CHRNA4 NETO1 GREM2 VEPH1 PPP1R3B CRB2 AZIN1 FBXO9 RAB43 ASAH1 DIXDC1 TLL1 GSDMB PSMC4 CERKL DAPK3 CCT3 KIAA1217 GPR162 RBM38 CYB561 CRYGD SPG11 RAB34 CCDC30 PRPF8 NFAM1 CHRNE KCTD10 ROR1 PTPRE APOC1 RASSF3 IQCH HOMEZ SNCB ABCC2 MARK3 CLP1 FERMT3 EFHD2 TMEM208 JKAMP GDNF CDKN2D SYT17 FMNL3 OTUB1 PTDSS1 RAB13 JAZF1 ABCC9 CPNE5 SIN3B ZNF765 IPMK DMXL2 SLC12A1 FAM171A2 GRIK2 CARNS1 RCN3 SIK2 DHRS3 ANXA4 HIC2 SLC39A10 SMARCB1 TOM1L2 CCR1 S100A1 MBD6 PCDHB12 GLG1 TMEM39B MYBBP1A TMEM130 RNASEL RPUSD2 MX1 RIT2 RNF175 ST6GALNAC4 TUSC3 ZCCHC24 NFE2L1 MAN1C1 BCAS4 STAT2 PPP1R3G APC2 CPNE4 RHOD PON3 STK16 GNG4 AMD1 ALG8 ASS1 TOP6BL GPI CEP63 PRKCQ PSME4 DUSP19 HFE ZNF304 CIT UCKL1 UNC80 RNF222 SGK3 ISY1 NAPB ARAP1 C6 CHST1 C1RL LPCAT2 CASD1 PROM1 EID2B AMBRA1 PLSCR1 GSTO1 HMGCR POLR3B PLEKHM3 PAFAH2 GABRA4 BPNT1 HTR3E BASP1 NAPEPLD ZBBX PLEKHJ1 NF1 SOBP UBAC1 ANKRD46 MARK1 ZIC5 FBXO41 LIN54 CARHSP1 PPFIA4 ARPC5L TCEA1 CAB39 FGF1 GNPDA1 NGFR HIVEP3 SCRN2 CPM DSC2 MICB GAB2 PRKCG CIDEA SLC30A5 HELLS DAB2 MAP4K4 ARL5C KCTD12 UBE2B GRP SENP1 RB1 SLC22A6 TYROBP EPHA10 CTNNA2 COL4A1 INPP4A PHIP PRR4 CDC50A FEZF2 PIERCE1 GSTM4 DLGAP2 LNX1 TPX2 GNG12 DAAM2 OPCML IGF2BP2 CIMIP5 AGTPBP1 PRMT5 TMEM151B ARHGAP25 PUS7L TRAPPC2L SAMD4B ZNF500 KIF5A SYT1 RDM1 RAB1A CDK5 CLUL1 KLHDC9 ZBTB8A CMTM6 PSIP1 SORCS3 DVL1 KCTD7 MT1E LHFPL2 RASA4 TMEM106C FLNB TLE6 ITPRIP DEDD2 UBXN1 TRIB1 PDE8A PJA2 OSGIN2 NMT2 NACA CMKLR1 GNAI1 SPAG9 ARHGAP39 ADSL SNRPN BCAR1 PBXIP1 MYO18B RASAL1 MCM5 SGCG GORASP1 HMSD CYB5D2 HSPA12A RHBDD2 MANBA MYO18A FURIN USP42 SEC16A SH2B2 ANO8 SORCS1 AJAP1 TP53BP1 SLC22A17 SULT1A1 TBC1D16 BICD1 ZKSCAN1 GOLGA7 PRTN3 INO80C MED4 HERC1 GNL2 CAMKK2 PHLDA1 ATP2B3 TSC22D3 RAB3C PLRG1 ATP6V0C PEMT ST6GALNAC3 THOP1 GEMIN8 SEC14L1 HS3ST5 NFE2L2 ISG20L2 POLR2K WLS BLOC1S3 FBLN7 OSGEP CAMK2B BLTP3B PAQR7 RAB10 FZD2 CHML HOMER1 FAM163B RGS6 FOSB TRIM34 PCMTD2 MPG STK36 ADCYAP1R1 FNBP1L GRM3 COL8A1 ECE2 FARSB RNF19B RXRA RGL1 C1QB ANKRD45 COPE C3orf70 STK32C AFTPH WNT7B DHX9 TLN1 CASKIN2 CSPP1 CRYBB2 ARHGEF26 SGSM3 INSR EED AIG1 ORAI2 DOK1 LGALS1 MCM7 DPY19L2 PCBP3 ALG1 DYNLL2 IGDCC4 PNMA2 ADCY5 SLITRK4 OLIG2 NEK10 PCIF1 TRDMT1 NEK6 SGCZ ASB6 ARHGAP12 USP44 SAA2 SPRED1 LYN PRRG1 DROSHA ATP6AP2 C11orf24 CARD14 FBXW4 PLXNA1 C1orf87 WFDC2 FHL2 BIN2 KDM4B IRGQ NRAP SYCE1 CYBRD1 PPP2R2A XRCC6 SMG1 ADAMTS5 API5 RFX5 HNRNPH1 ZNF512B ZGLP1 TRPM1 CNTNAP1 SGIP1 CNOT12 CKAP2L BAG5 FOXN3 GRTP1 MVD NMRAL1 CCDC24 PAX7 POLR3H HOMER3 LMO3 SPMIP3 GPR157 RNF40 NOX5 TIGD1 TRIM54 PPT1 CPEB4 SRP72 SPTBN2 GPR61 EHD1 DCLK3 FRS3 ARHGEF12 ADAMTS14 CDK9 SDCBP CRADD CHST7 TBL2 GATAD2B PAK6 RAB4B BLCAP SGSM1 GPS1 RELT PQBP1 RGS16 PTGR2 PYGB IP6K3 SOX12 SPESP1 KCTD1 EIF2AK4 FARP1 NPEPPS CYB5R2 SPINT1 FXYD6 LGI1 GRIN2B CES3 PARP3 NACAD GFRA2 CSDE1 SEMA7A NACC2 USP11 NHS RALBP1 EPN2 IL1B IRAK1BP1 GIT1 IQGAP1 SIM2 HEY2 WFS1 NCAM2 REEP1 CCDC6 PRDM16 TNFRSF14 SLC7A8 CCDC106 PODXL2 ATP1B3 STON1 CCND1 ERMAP CACNG5 CSPG5 ANKRD36 GTPBP4 HABP2 GPR83 MYO7A LILRB1 CHRNA1 NR0B1 MEPCE KLHL25 ATP11C CNOT7 GARIN5A CNST RBP4 JAM2 AGFG2 TRIM67 FEN1 HNRNPA0 REV3L XYLB MT1X OR14I1 STX6 CDH13 RAPGEF5 STAT4 ASPHD2 PSMB5 KIF2A ZNF382 PAN3 LDB2 SMG6 CFAP263 STX1B PCSK6 MICAL3 DERA CEP164 TMEM144 GYS1 RANBP10 SETD3 STK17B KATNA1 CRTC1 TMEM179 CIMIP2B PLAGL2 ZNF652 FADS3 HMGXB3 NHLRC2 ZNF32 TMEM150C B3GALT6 SULT4A1 CAND1 PARP10 NSF PPM1A SMOX TBC1D10A HIPK3 B4GALT7 CSNK1G1 ARL6IP5 SEMA3B CRTC3 NXNL2 GOLGA8A OLFM2 PKN2 NAV2 LRP6 HCN3 TRAK2 MAP4K1 RANBP3 TBX2 SLC16A3 VLDLR LRRC20 WDR20 AUP1 MLF1 SLC37A1 MTF2 LRSAM1 SPAG4 RLF CDCP1 RALGAPB LILRB3 RNASEH2A ETV6 GPKOW NEK7 GDAP1L1 MYL6B PDE6A SLC41A2 PRKAA2 ATP10A PEX19 PAQR8 ERI3 UHRF2 ACOT12 ADAMTS9 STK17A CCNB2 DLX1 IFI27L1 MT1F PDLIM2 SIVA1 ZNF619 SET CTBP2 ADCY2 BATF3 TTC29 DEPDC5 IRAK1 SLK OLFML2B CBLN4 PEX7 ZNF212 SPG21 GPR3 BCAR3 PKD2L2 SFI1 WNT9B IFITM2 PYY PAK2 RNF44 SLC18A1 FRMD8 ITGA7 DERL1 SUSD5 TNFRSF11A ARL16 HUNK MTMR4 SLC35F4 PLA2G5 EFCAB10 P4HA3 CA12 SYDE2 DPYSL2 CAMK2G GRIN2C SLC31A2 ARHGAP29 GNAI2 UBE2F MKNK2 IFI35 NCAN MINK1 PMVK N4BP3 MXD4 CRYM KIF3A TRPS1 NOL4 NMD3 PRLHR WIPF1 IGSF9B PTK2B ZDHHC2 FAM3C ZNF629 CDCA7L FAF2 LOXL3 PLB1 DCAF8 CCNA1 MEIS2 ITPR2 ASAP2 DDB1 KBTBD4 DIO2 VHL LRCH4 CDC14A MAN2B1 FAM177B CLSTN2 FGL1 ASTL WEE2 TTLL7 NEBL PPFIA2 IRF2BP2 CNN2 C2CD2 SEC24D WAC CD164 HIP1R POLL RNF213 LAMB1 PTPRN SLC1A3 GFRA1 FUT9 SMYD4 FAR2 FAM151A HTT ZNF277 ARHGAP31 SLC26A2 PSMD4 NAA15 NOD1 ZNF558 UBE2M PIP4K2A ZNF692 UNC13A ADAMTS7 CPNE2 UCK2 TRIM16 HAS2 ANKRD26 FNIP1 NGF PNMT LRTOMT RHBDL1 TPPP GABPA HPN ARHGEF11 WNK2 OSCP1 SLC16A5 ANAPC5 PAOX HVCN1 CLCF1 TTYH3 ASB8 RBPMS DIAPH3 IGSF8 LTA4H TRIM62 JUND GRK4 KDM4C SLC22A8 FLOT1 TCTA PPP1R2 RP1L1 PARP9 FOXH1 ZNF516 CBLL1 MDFI IL1RAPL2 ADAMTS10 ZNF783 GNL1 MMD2 PRR3 PLP1 AP1AR RFX4 HS1BP3 TMEM222 UHMK1 NUDCD3 MAN1A1 LRIG1 PPP1R10 PREP TMEM125 PIGN TLR1 VMAC DNAJC5 MTHFSD ZFHX3 COL20A1 RSPO2 RFX2 MFSD11 CCDC85B PTBP2 IER5 ZBTB48 SPATS2 PTTG1IP IFT80 HDAC2 EVC C1orf162 APLNR NCAPH2 SCAF1 EIF6 LRRC4C EDEM3 GNB1L COLEC12 PCBP2 RAB42 PAQR4 NRSN2 PFKL FRMD3 NID1 PSMD8 SAMD4A EFNA1 DAGLA BEST1 BRI3BP CDC42BPB OTUD3 OSTM1 KLHL24 MAP4K5 HNRNPA2B1 RFTN2 GGCT AKAP11 MMP14 MEN1 SAMD8 INTU TAF15 TLN2 RPGRIP1 RGS3 CKS2 FILIP1 SV2A HAUS2 IFIT5 ANO5 ZCWPW1 CDK16 BEST4 E2F1 CD82 DBNL ADORA1 PSEN1 ITM2C RNF34 RANBP17 CORO6 CKAP2 CD46 NFXL1 HRAS PRKRA CRISPLD2 ADRA1D PELP1 F3 SMARCE1 SLC9A1 FZD4 TMEM98 FBXO46 ZMAT4 MED25 ARMC7 COBL CDON EPB41L4B PPM1E ABCG1 PACS1 ARHGAP22 DALRD3 C2orf76 ZNF205 PGBD1 ANKRD55 EPHB6 GRIK1 ZNF195 ZFYVE21 TSPAN13 TSPAN3 TRAPPC6B SLC37A3 OSR1 CHKA LIPA ELK3 HMBS CCBE1 UBIAD1 GNLY RAD9A C1orf54 VCL PEX39 SRF RS1 ORAI1 ACVR1B GDI2 ZNF598 GGNBP2 LOXHD1 PRICKLE3 RABIF PWWP2A LCP2 SLC13A5 RYR1 MYD88 COPS6 TRPV1 SMURF1 DDHD1 COL27A1 EIF2A CATSPER2 ZNF160 EFNA3 SAMD13 USP24 SMARCA4 CLMB WASF2 CLN5 FXYD5 CNTN4 SELENBP1 QSOX2 FRMPD2 SETBP1 CHRNB2 SMTN STIM1 GCNT2 FGR GCLC SMG5 STX11 ORC6 ARL6IP4 ZFTRAF1 IKBKE KCNS2 SERPINI2 FOXF2 GNAO1 DYSF PDGFB DPAGT1 IL21R CHID1 GNAI3 DOCK7 FGF9 ELMO1 GRB7 ATF7 C19orf44 SFTA2 GABRG2 SFSWAP RIMKLA ZC3HC1 RAPGEF3 FHL1 SLC6A11 ARHGAP1 EPHA4 C19orf38 SLC38A6 ZNF391 FAM91A1 FAM90A1 KCNT1 ZNF580 SYPL2 VPS26B BTBD3 ATG16L2 SLC1A5 SLC29A1 MCTP1 SLC12A8 PDGFRL KDM5A GNG2 TLR8 SNRNP70 RPGRIP1L SNPH ERF FUT2 LIX1 ARMC8 LCTL S1PR2 AIP HPS5 CPXM2 OPTN ELOVL5 ENPP6 SLC35F1 CARD8 TBCE PLIN5 GPD1 SCRIB PSD3 POU2F2 SFTPD LILRA1 LGI2 PTPRC EYA2 NEXN AXIN1 ANKRD35 CNNM3 KCNH6 TSPAN4 RFX7 HPS1 RECK CXCR4 PHYHIPL ADIPOR2 RASGRP1 CDC27 AHSG CDCA8 THNSL2 HCK LZTFL1 C4BPB HIF1A CELF4 RNPS1 FAM167A ZNF133 ANKRD11 ASB15 NHSL1 SOX6 ADPGK DET1 ARL9 COL19A1 CHD7 BBOX1 SH3GLB2 SLC4A1AP RASSF7 MOV10 ZDBF2 IGFN1 TEC ZNF486 CDC42EP3 TTC23 AKT3 KLHL10 TRIM6 TPRG1L SMO USP7 CERK BRPF3 SLC30A3 ITGA2B ANKRD9 HPS6 CD40 KLC4 BOC PRMT8 RFTN1 NTNG2 GALNTL5 VMA21 POLD4 WDR77 SOX15 TLK1 STIM2 ARX PTPN14 TNRC6A SRSF5 ITGAE IRF8 NEB HOMER2 LGALS3 DDO CSF1R CXCL16 PCDHB9 BCAT1 PPFIA1 ATP2B2 SLC41A3 KIAA0513 APH1B ARSG ACHE CHST12 PARD3B STX1A VEZF1 SLCO1C1 VPS53 TEX264 ZFHX4 CDHR3 THBS4 LRRC56 VAPA ASTN2 PPP1R11 LTC4S PDE1B ELP2 MTMR12 ARK2C RBBP4 DPH1 ARL6 RNF157 ELFN1 SHOC2 NUP88 CR1 SPATS2L DDX42 ADISSP LIPE GPR20 IQSEC1 INTS4 RAB40B RANBP3L GALNS AKNA UNC50 ITGB4 TCFL5 MLF2 REEP2 YBX2 MBOAT2 TTC17 RAPGEF6 WDR19 MSH5 IRF2 THY1 ATP1A4 SCAMP4 RC3H1 ITGA5 VPS16 SPRN ETNK1 PLCB3 CELA2B FBXO44 ZFYVE27 NNMT BRPF1 MEF2C MAG SGMS1 CHIT1 RTN3 CREB5 ZIC2 FGF14 HMOX2 SLC4A2 TRIM65 CRB1 UAP1 MBD4 FSD2 RPN1 RAB28 MEGF10 FSIP1 APOL2 DTNBP1 SERPINB9 PARP16 DGAT2 FHAD1 SCRT1 RASA1 SGTA ACOX1 HDDC3 ANKRD28 HAMP C3 USP36 BCAS1 UGGT1 TGFBR2 LRTM2 NRG2 ITPK1 PIP5K1B CDH10 GLTP SOX18 NR1D2 ZNF333 ABCA4 EHD3 LMAN2 PTCHD1 PPIA MFAP3 THUMPD3 RCCD1 PSPN GPR135 DDN GAP43 REXO4 PRC1 RHCG STX16 FBXO10 FITM2 REPS2 TRPA1 C21orf58 USP54 ADAMTSL4 PDS5A FCHSD1 FERMT2 TTLL11 CCT8 SBDS GBA1 LZTS1 PRKCI LRRN3 PCBP4 PPFIBP2 LMBRD2 NNAT UBE2Q1 DAXX DNAI2 TECPR2 PAX2 USP46 ARL1 PTDSS2 RUNX1T1 PCGF2 PCDHB6 PEAK1 PTP4A2 DECR2 C1orf52 CLTB BMP8B HSPBP1 MEF2B VWA5B2 CPSF2 TMEM132B RNF10 PCDHA13 DGKZ GLI1 TRIM46 ALKBH3 RSPRY1 SLC2A9 GPR137 TCTN3 NXPH1 DAO RAB9B LAMA2 CTNNAL1 CYFIP2 FGF12 SMAD3 KNTC1 PPP4C RRP8 DAG1 ZDHHC20 SIPA1L2 SCHIP1 ALKBH8 NPC1 GREB1L WRAP53 MAN1B1 CCDC88C FBXO6 TBC1D24 LMO7 FMNL2 GNA15 CUL7 LIMD2 COPS7A FER RAB5B CEP57 PPIC MYCBP2 INO80E CEP97 SLC37A4 CDH1 APOE MTMR10 ZNF706 SUMF2 CBLN2 ILF3 CD226 DENND4A CPD ZNF124 MAP6D1 POLE3 POP1 CLIP4 AOC2 HMGN2 GSPT1 SNX5 TNIK CECR2 UGT8 SASH1 TMEM86B CDO1 ZWILCH TANK FGD5 SLC39A14 ARHGEF19 UBXN11 FAN1 PACSIN1 JARID2 FEM1B MAPK1 RIMS3 JUNB CD33 GMEB1 CCNE1 MYADM CCDC15 RRP1 CLDN1 DCAF5 NT5E NUDT4 COL4A3 SNUPN FNTA SRRM5 CHMP1B ZNF283 TFR2 SP2 HBA1 UROD DRP2 RBM4B HMG20A SYNC CDC14B GLYR1 CUBN THADA RBM8A CYB5D1 TOR2A TRIB3 CYTH3 FANCM HSF4 FAM107B ADAMTS13 CFL2 VSX1 JOSD2 CNTN5 ELMO2 ESR2 CLASRP SLC24A3 SLC19A1 LUC7L2 RAPGEF1 GLMN ITCH GTF2IRD2 UBXN6 CDYL GNAL TMEM181 ATAD2B ZNF260 RNF130 PALLD CAPG MAPDA ARHGAP23 MAP4K3 KCNH4 PRICKLE2 CTXN3 ARF3 DHPS ACBD7 ERP29 NISCH JAM3 ZNF230 NCKAP5L TOM1 SLC5A5 SRD5A1 PPP4R1 SLC45A4 PEG3 ZNF521 MANSC1 CCDC142 DOK5 TMPRSS9 NOVA2 CNDP1 NAPSA PHACTR1 PES1 ETS2 CNN3 PRDM2 MYLK4 GALNT6 SYT2 PLSCR4 ZNF835 SLC22A10 TBC1D22B POR TRAF7 ANXA9 SENP5 SAMHD1 VAMP1 NPY5R RBCK1 WFDC10B GSK3A DRG1 DOCK1 CTNNA3 ZNF544 MYT1L ST8SIA3 HTATSF1 CALM3 SAP30BP ITPRIPL2 MYH14 FBXL8 ACOX2 LCP1 ATP13A2 YIPF5 GLCCI1 ANLN CNTN6 ROPN1B OSBPL8 ATF5 S100Z PTPRR FAM153A ZNF384 PTPRB SCUBE2 TUBGCP2 TPM1 TBC1D2B CLEC2D GALE RASSF5 ERGIC1 AKAP7 ARHGEF10 MYO9A LRIG2 PTGS2 CDIPT IFI16 EIF5 UNC5B SLC17A5 ABCG8 ZSWIM6 SON TM6SF2 KANK2 PPM1F CYP4F11 EML2 C5orf24 E2F3 RASA2 CSF3R TMEM120B MAPK8IP2 SNTG1 CYP21A2 VAV3 TLCD1 RPUSD1 ADAM10 PRDM6 HAX1 MSL1 CUX1 ZNF707 RGS17 ENTPD1 KLF9 GPHRA KCNJ10 EFHB HIF3A SHD NUAK2 EDF1 ZNF638 DCAF17 FLI1 ZYG11B TNFRSF8 NFATC2 KCNK10 ZC3H13 SLCO5A1 MAPK3 SUMO3 CKM SKI AIDA RARRES2 TNFRSF10C SEC22A SPDYA MOV10L1 UPK1B ZNF513 MYO6 PLCB2 TPCN1 TM9SF2 TRPV2 IPO5 STK3 PTN CHST8 MTR TRIM38 HCFC1 BEND7 SLC30A10 DENND4B SLC29A3 TBPL1 PODN ABCC11 SEMA4F CEP170 DCP1B HMGA2 CBX3 KCTD16 PRPF39 EIF3K TSC1 PLIN4 STK35 OCA2 STXBP2 UMPS ZNF79 ORAI3 CEP57L1 NME2 SYNGR1 SORBS2 BCL11B DDX11 WNT5A GALNT2 RXRB CHD9 CPSF4L IPO13 TTC23L SERTAD4 RHBDD3 DNAH11 ABCC10 GOLT1B BTG2 GALNT13 MEF2D PDE1C ATP6V0A1 KDELR3 RNF4 VMA22 RDH5 TSEN34 TBC1D2 HEXIM1 RAPH1 CACNA1S PSTPIP2 GJA9 VCAN MMP21 CLPTM1L CACNB1 SYT10 PPARA SRRM1 WDR82 SACM1L IFT81 SP1 APOA1 BNC2 LEFTY1 APBB1IP ESYT1 RASGRF2 PAWR AMPH USP48 ZNF148 ZNF281 KEAP1 GPM6A PPP1CB KCNJ13 TMEM221 NLRP3 SBF1 RAP1A POMT1 MBTD1 POU2F1 MBTPS1 LIN28B CCDC134 PCP4L1 CACNG6 ABHD14B CDK7 TCEA3 STAM2 SEL1L3 WDR70 RAE1 MSH6 AHCTF1 LTB4R BCAP29 EPB41 MAD2L1BP PPA1 CD99L2 CNNM4 PRKAR1A USP35 TSN MRC2 USP19 RDH12 GTF3A PLAT KIF3C SOCS5 HAGHL ANTXR1 MAP6 MAML2 KLHL3 EPOR RAPGEFL1 DNAJC25 MAMSTR VMO1 HIRA ITGA6 NME5 KLC2 CALCOCO1 FCGRT CALHM1 AAK1 SLC2A10 MPP2 PPP2CA COMMD7 C11orf42 NRIP3 FBXO45 GLI3 ZBTB1 EXOSC5 GABRA1 SALL2 RARG HDAC7 GTF2F2 CCDC88A CHMP4A DPF3 SBF2 S100A11 FBXL13 ACTR6 CFL1 PCDHB5 IL17RE CDR2 REL CDH8 ARHGAP8 B4GALT3 TRIM17 AOX1 BLOC1S2 PLEKHA3 SLC22A24 RPAIN TSLIG1 PDLIM3 CCT7 CFB CAPZA2 PIK3AP1 DOHH RNF207 PHC1 MAK RFWD3 ZNF285 PLEKHA4 KIFC2 SREBF2 PRSS27 TIPE2 TRA2A RAPSN SNX18 IGSF11 OTOF PTK7 PARVA TRPC4 ARHGEF18 REEP4 C5AR1 PIK3IP1 MAP3K9 TREH CRYAB DNAJC12 ATP10D MTMR9 SECISBP2L TET3 NCKIPSD METRN FAM193A POLE PSMD5 LBR COL1A1 RABGGTA CBY1 ECD SLC16A8 HAUS3 RAB11A KLHL1 QSER1 KIAA1549 ICA1 CELF2 PSMB7 GSTM3 TMEM17 BBS10 RRBP1 TMEM63A JPH1 PIK3R1 MBOAT1 CHL1 MKS1 DGCR2 LTBP1 ZNF217 ADNP KRT19 RUVBL2 RBM17 GLB1L3 CMYA5 ZEB1 USF2 TMEM165 WDR48 ALKBH6 MAST1 MKX AMIGO1 TBC1D12 ASNS FRMPD4 ISLR2 CALM1 NPHP3 CYP4X1 TESC MASP1 PRPF3 SH3PXD2A DLGAP4 SLC26A9 GCH1 RRH NRXN3 NUCB2 CHEK2 PHRF1 SULT1C4 SOX13 ATG2B FSAF1 TGIF1 STT3A PLXDC2 POGK GGCX NPFFR2 TMUB1 DHX58 TOP3B DDA1 ADPRH PTPRN2 PSMD12 CACNA2D4 ABHD12B SHISA5 SS18L2 BRD4 SPATA6 UCHL5 CAMTA2 SLC4A3 ZNF579 BMPER ADAMTS8 NFKBID RNF141 ZNF410 ZBTB7C FHL3 NPAT EBNA1BP2 ABLIM1 IL10RA MYH7B DHDDS PDXP ITIH4 TMEM59 SIGLEC8 LTBP2 PLXNC1 PTMS NAP1L1 DSCAM SUN1 IQCB1 MEF2A SVIP MPP4 BANK1 DCUN1D1 PELI3 TSPAN2 INTS1 RPE65 ABI1 CREB3L2 TXLNG CGRRF1 RIMBP2 RABAC1 TTYH1 LTBP4 TRAF5 POM121C CAMTA1 AWAT1 TYW1 PMP22 RTKN2 ZNRF1 DOK4 GPR84 PEX2 PLA2G4A GFPT1 GORASP2 SCLY ZNF229 FGF5 SH3BP5 PARP12 FKBP1A ARAP2 CENPW PLCG2 APBA3 RHBDL3 XKR6 TEAD1 SPAG8 CLTA PILRA RECQL5 MND1 TSLIG3A CIRBP SRD5A3 TMEM64 EMILIN1 VPS36 IL12A ZNF136 FLT3LG PTGR1 LCMT1 ATP1B1 RETSAT MAPK7 CLEC16A ETNK2 ENOSF1 RHOQ CHRM1 GCHFR CHAF1A NDFIP2 GRIN3A FAM110C RBFOX2 TNFRSF18 NUTF2 CDKN2A CCDC9 KCNK1 TDRD5 TP53 NKAIN2 PHLDB2 SNX33 ZBTB44 ATP6V1F EIF4A1 DSCAML1 ELF2 BHMT2 UBTD1 SLC29A4 WWC1 FRAT1 SLC22A23 SYCE2 PAK3 ELOVL1 FOLR2 MYL9 TMEM106A CCDC8 RASSF8 RHOBTB3 PPP1R12C TEKT2 KLHL4 PIGF HSPA1A PIGH TFIP11 PTPN5 PIGU WNT2B THBD NFX1 TMEM9 CCDC82 CDR2L TAS2R14 NWD1 ATG9B SLC24A4 MAN1A2 SPINK2 CLIC4 DBN1 FBXO21 POU4F1 STX10 VWDE ST8SIA5 ANK3 GBP7 ABCG4 AP3D1 USP21 RORB PRKCE MED20 PSMG3 OLFM1 CC2D1A DGKI MGAT3 GPM6B PSMD13 FLYWCH2 CPXM1 DLEU7 PDE3B TPD52 SCAI MOCS2 TMEM184B ZSCAN20 FBLL1 GREM1 GOLGA6L9 MOAP1 BMP8A TNFRSF6B CUTC JAG1 TBCB ROS1 ZDHHC22 MASTL GOLPH3L BAZ2B WNT10A TRPC4AP CHPF2 EDNRB ACTL6A GPR137B INCENP MKNK1 FAM76A RIPPLY2 ZNG1A ZNF76 LGALS3BP ST7 RFX3 HSD11B1L PLD2 GRAMD1C SLC16A9 DNALI1 DYNC1LI1 TRMT2A PCGF5 PNMA1 PRPS1 PIK3R6 ZNF236 UGCG LRRC25 GALR1 SNX1 PBX1 NFIX ABCC4 ZNF141 TSHZ3 ID1 ARID1A ZFYVE28 IQUB IRF5 CNNM2 SMAD6 RSPO1 ZNF778 HMGCLL1 RABEPK RBFOX3 MAP3K13 ZNF235 ITGB8 TIPARP BCL11A CCDC120 TMPRSS13 KHDRBS1 KCTD18 UBE2T NF2 AHCYL2 MTAP ZMYND10 RBAK ZNF134 MPP3 RINT1 ABCA3 DRC10 SEPHS1 ALOX5 GPR35 SEMA6D SPACDR ARPC2 NEURL4 C2orf15

Column: media-4.xlsx-Random_Subsets-Set_6
Genes (2280): SETD4 NAPA SETX ZNF230 CDC42SE2 AMD1 TAS2R14 RBM11 TRIM69 FGFR2 IFNAR2 PHTF1 CAPRIN2 HEXIM1 LIN54 RNPEP GRIK4 ITGA6 BRI3BP NAA15 KLF13 MAN2A1 DMAP1 PLXNB2 BMP4 SYT16 MYO7A CDC42EP4 MPDU1 PSMC2 FOXH1 RNF32 MIF4GD NOL4 LRCH4 ANKFN1 BCL6 UBE2Q1 SMYD4 DPH5 MAPK7 PTCHD1 ANKRD24 TMOD3 SORL1 MYO18B VPS53 SLC35D2 ANO5 PIP4K2C CCNI CLP1 CLOCK TP53RK CSTB SLC38A2 EIF3I CRMP1 MAPK6 FAM107A RNF180 NFIC GXYLT2 SAFB EYA3 GAPDH NBEAL2 FBXO17 AQP9 HEMGN ZFYVE19 COL1A1 PDGFRL SCAMP5 FARSA PCDHGC5 TAPBPL PAQR7 FNDC5 PTPRN STMN1 BCAS1 PRC1 NMI ITGAE CD244 PPP1R11 HSPBP1 SLC7A7 ANO1 LCN12 SGTB DNAJB9 EHMT2 EPN2 CDK19 DCP1B SOX21 HK1 XYLB FGFR1OP2 C12orf75 IRF8 PPIB PPM1H RUNX1T1 PYGL TAGLN3 MPP3 FAM3C PRDM1 FPR3 IQUB DHRS4L2 TPMT RALYL ITCH SDC2 TPD52L1 KDELR1 ANKRD28 GALNT9 ABR OGFR FERMT3 BEST3 AIRIM BNIPL SLC18A1 DSG3 CDH7 DCAF6 MORN4 FAM110A WWOX SATB2 CCRL2 BCAR3 TSC22D4 CEP97 ARHGDIG THAP8 ARID5A MYSM1 UAP1 C11orf71 CHAF1B PTGDS WNT2B CD163L1 WDR93 SLC41A2 GLIPR1 TRPC4AP ASAH1 TOLLIP DNAL1 TAF4B IL1RAPL2 MX2 VOPP1 PTAR1 ZBTB7C REEP1 CUEDC1 ZNF207 AMDHD2 LY6H PTPN1 DDR1 HNF4A TLR5 PLA2G4B SCN2A OLFM1 PWWP2A FBXL3 SLC35B4 EEIG2 PNPLA5 SLC39A3 ZCCHC14 TNFAIP3 CREB1 NAPB EMILIN1 SLC13A3 BTBD10 MND1 PCDHA10 RYR2 SPOCK3 IVNS1ABP SENP6 TRIM3 IGSF21 PRKAR1A GFRA1 VSX1 FIP1L1 GYG2 RNF40 NFKBIE RGS16 PLCL2 DSG2 ZNF764 CYP26A1 CIB4 DHRS3 DOK1 DUSP1 CPNE5 MYO16 IRGM ADIPOR2 TBPL1 ARL9 FBXW7 PRKCI CCDC34 ITPKC YTHDC2 TMEM150A RAB11A CD37 PIGV DAO REV3L MED11 C1orf174 HCN4 IRS2 ZNF786 ARHGAP27 MTRR SUV39H2 HS6ST1 LY75 SRD5A3 ABTB2 CDKN2A PALLD CHRNB1 INHA ITGA7 PHYHIPL PDZD9 OCA2 RASSF8 SDC3 ADCY2 EPHX1 FBXL12 ROBO2 STARD9 HACL2 FGL2 KCNK4 MAP4K4 BLVRB CKAP5 MSI1 PLEKHO1 ANKRD13A GJA9 CD180 PCDHB6 CENPK PUS7L SLC7A3 HYI CCND2 TUBB3 TM9SF2 AHDC1 TGDS PUF60 PSMD8 PPARD IGFBP7 CYP3A5 SPRY4 CAMK1G TRAPPC3 DCAF16 CEP152 CES2 DEAF1 LAMA1 PSMB5 SNCA ZBTB44 FYN CSPG5 SGPP2 CCK ABL1 XYLT2 ARID3A LIMS1 STAMBP CLDN7 TRAF5 KCNN3 SPN NLRP12 DDX55 USP36 GAA STK25 ADRA1A CHI3L1 SERPINB9 REST CIMAP1D EXOC4 DYNC1I1 TUBA8 SLC30A3 USP21 TJAP1 UBE2E1 SGPP1 NIPA1 NUTF2 LPAR1 COPZ2 KIF3A CANX ANKRD7 OVOL2 ZNF579 DERA SCRN1 KCNIP2 NUP88 NMU MFSD1 MORN3 LPCAT3 GPR12 LOXL3 NOX5 ERCC1 OPHN1 TRAPPC1 GAS7 GBP3 IFT80 INPPL1 IL17RD CACYBP LIN7C AMOTL1 TRIM8 TMEM144 DNAJC25 MED21 THYN1 PGM2L1 KCNMB4 ZDHHC22 GGA2 PLEKHG2 MLLT6 EML1 AKTIP AKR1E2 WDR37 USP7 HDAC10 CHST7 CAPN1 SLC9A2 ATP6V1C1 MOCS2 GLTP APOC1 GSTM5 GRIN2B VMA21 COG1 IP6K1 MAP1S NAA50 XKR8 UCHL3 WDSUB1 ZNF800 TRABD FRMD4A POPDC2 CYP7B1 SPAG17 RCN3 TBC1D10A C19orf38 ZNF707 RARB LIPA ZNF506 FGD3 SNX16 SH2B2 FHL1 CDK20 PURG ETF1 WASF1 MAN1B1 CITED4 TMC5 POLK GTF2F2 ARIH2 POLR3F CYFIP1 CCNDBP1 CTNNA3 HTR1E SPECC1 ZC3H4 SAMD11 GAD2 PIP5K1B TOE1 ADK ZNF283 CHURC1 ADAM12 PAX2 NCLN CYB561D1 RBM26 HEY1 ZNF385A EPS8 DBX2 MAF1 CNGB1 PPP3CA EDEM3 LIN37 CELA2B PMS2 SAMD8 LRRC8B L3MBTL1 PLEKHM1 GGNBP2 CHL1 SLMAP POP5 TMEM67 ZHX3 C5orf34 IP6K2 RFTN2 GPM6A DOC2B PCGF5 RFC5 DCP1A CSNK2B NAT14 CHRNB2 STK35 NFATC3 TTC17 NLRC5 C8orf76 ARHGEF11 FKBP1A TUBGCP5 AP3S2 URGCP PDPK1 WFDC2 LONRF3 CLDN5 ZNF34 C1S PDLIM2 CPEB3 DACT1 TMEM63A MAGEF1 FAM114A1 CDKL5 ELN F3 FABP7 CINP COLQ SSRP1 ADAM11 PRSS48 IQCE DLGAP4 RAB4B NECAB2 HES1 C6orf141 ASS1 IL4R PIGU SLC15A4 MAP1LC3A FRMD6 CCDC43 PNCK MAP3K8 CHRM3 NCKIPSD FSTL5 PHYHIP CACNA1E DCLRE1B CASP8AP2 CD276 SPG11 NPFFR2 CENPN FAN1 VPS45 DTX2 MCTP1 TAF1B KITLG SFN CLIP4 SURF6 ZSCAN18 TMCO6 NMRAL1 MAP2K2 ESYT1 ERBB2 GRIA1 CRK FSCN1 KCNIP4 VEZT ANG PSAT1 GALK1 FMNL3 LSM6 SLC31A2 PPL CARD14 ZNF696 PIGS VGF INCENP FOLH1 LMO3 ANKMY2 SMG5 MAZ DUSP8 ERH ACBD5 MOBP TMEM219 SH3RF3 CEP350 TRA2B OPN4 CD109 GNL2 ETS1 ARHGAP23 LILRB2 KIAA1549 LZIC TCEAL1 RHEB ATP6V1H ZBTB34 SDCBP DLL3 POLDIP3 LCTL SPAG4 ARHGAP42 TRIM37 PRR3 VPS16 TRNP1 SH3BP2 MTMR9 KRCC1 SKP2 NEFM CLSTN3 TOR1B ZNF684 SRGN CLUL1 ZC3HC1 AMIGO1 GRIK1 ARHGEF17 GPATCH2 TMED3 PRKAA2 CGREF1 PSMD1 SAFB2 SNRPD2 GGT7 PARP16 GIPR SERPINI2 FSTL4 MICALL1 GMEB1 EPB41 WIPF1 TAF2 ZNF333 RFC2 PPRC1 PIAS1 ZFYVE16 SIAE MTMR6 NOC4L ST6GALNAC5 SUSD4 ZNF217 TTC9C ATP2C2 CRHR2 PRPF38B EIF2S1 PLEKHA7 CDCA7L FBRSL1 GPR22 EML5 TSPAN17 GLI3 CASKIN2 TMEM37 ZNF205 ATRIP NDP BRPF1 UBE2T PRRT4 HS2ST1 ROCK2 SGSM2 GLP2R SLAIN1 PCBP3 STRC TLR4 GGCX ARHGEF4 ADRA1D CENPW UACA CETN3 EVC RAB6C PTH2R PLD3 SLC6A11 KCTD10 BRD9 PLEC CDK5R1 BBS2 TLE2 BANF1 POP1 PIGC GMFB ZNF667 KISS1 CACNA1S AP1G2 ACTR6 FUS API5 CHST9 TM6SF2 BAG4 RAB35 C21orf58 NSFL1C RAB33A WDR31 ENHO HSPB3 JAK3 GLB1L3 ABI3 HEY2 ZNF623 OPRK1 ASRGL1 MYL6 CFL1 SERPINB6 SLC35E2B CIRBP MEI1 LBH NCEH1 CWF19L1 TNFRSF14 SLC44A2 EIF2A TMEM204 ABCA2 AP4S1 IL17RC LMO7 UBLCP1 CKM CPXM1 ZMYM2 RPN2 RNF148 KIF21A TCP11 CCDC88A TM7SF2 HNRNPUL2 RAB3C EHD4 CSMD3 LRRC56 TBC1D2 NPY5R PCMTD1 PFKFB3 SPOCK1 CIT ST3GAL3 GGT1 ACTL6A SCARA3 MICALL2 DDN PRDM11 TTC12 MAP3K2 BCL9 SCN3B CPPED1 ADPRH C10orf90 SLC29A2 TPM2 SPATA7 SMOC2 GPR183 THUMPD3 PPP2CA ADD3 FBXW12 PDZD4 IFT81 ASB8 SNX1 SYP CCND3 AUP1 MT1E CACNG1 RIMS1 PRCP PGD SULF2 PCLO DNM2 UPK1B KPNA5 ZNF133 GPSM1 MEIS3 EIF4E1B ITSN1 MYADM S100Z SEZ6L RNF25 STOX1 TNFSF13 APBB2 LRP6 ENOSF1 BCAP29 ZNF589 PTPN18 PCBP2 IL12A SAMD13 ATP2B2 HDAC4 PKN2 IAH1 STK32B SMURF1 ANKRD11 ARFGAP2 TRIM32 LIMD2 STARD10 RHOBTB1 ARFGEF2 C6 AKR7A3 PODXL2 USP24 RPGRIP1 KIF18B ZIM2 FRMPD4 SPATS1 DLGAP2 TUSC3 POGZ UHMK1 LILRA1 ABCC2 FADS3 SVOP SLC16A3 QRICH2 EDC4 GSTM3 CXCL14 PTOV1 PRRG1 HS3ST1 FGFRL1 NUP160 MMP16 POLD4 SEMA5B SPATS2L ECT2 JAM2 AHCTF1 EXPH5 RABIF PPP1R10 NCOA6 RNASEH2B GLI1 KCNQ3 LCA5 PFKL SLC35F1 PTGS1 RNF208 NSMAF MAPRE3 TMED9 GLRX3 BCAT1 NKD1 VPS37C NR6A1 LST1 SNRNP25 MAPRE2 TRIM67 KCNQ5 CDH23 CCNY COPZ1 ZNF835 PNOC CYP2J2 ZC3H12C LRPAP1 KCNJ3 FNBP1 ZNF415 DPH2 EGFR BCL11B DSTN CDK7 FXR2 SYDE1 CUBN ARL6IP5 STAU2 WIF1 LCLAT1 SCN7A S100A14 RAPGEF1 FSTL1 MED1 NR1D2 IGLON5 UBE2D2 SPTBN2 KIAA1586 MPPED2 CACNB1 SNX17 FBLN1 NACA CCNYL1 QRICH1 C9orf43 GPR137 SMOX PHLDB2 FBN1 STEAP2 TTC13 SEC31A NME2 CTDSP2 AXIN2 GDF15 CDC6 BCL2L15 ADAM33 CLEC4A HELLS CSRP1 GREM1 SLC30A4 ARL5C TFE3 SCD KY LRRC45 NR4A2 MCM7 PARP15 PSMD13 TSPAN1 ZSCAN23 EXT2 GIT2 ABCA3 PACS2 FSHR VIPR1 P4HA3 LASP1 FAM13B COL9A3 DYNLL2 DPYSL3 NKAIN4 EXOC8 COPE ENDOU HAUS4 LRP10 TRIM54 SCRG1 PRR5 MPG PPP2R3A MED30 ZNF215 ZEB2 THOC7 NUP93 EXOSC3 CLDN16 REN LTBP1 PLEKHA3 RNF111 TRIM35 DCTN3 ADAP2 RASD2 NTNG2 SEMA6C RORB TSPAN3 SORBS1 CORO2A IPO13 PEX10 AHR CX3CR1 FAR1 CDCA4 GOLT1A CLK3 C1QTNF3 RAI2 RAB40C LPAR5 A2M TMEM232 NF1 VEGFA DLGAP1 TAF13 RDM1 TPX2 HMGN2 DPP9 GABRA6 TMEM132C SYTL2 IREB2 PDIA6 PLD1 HINFP PRPS1 ZNRF1 SP3 SYT10 CNOT7 CXCL16 NUP107 MOGAT1 KNTC1 PPP2R5D TACC2 DNAH7 EPCIP TTC3 UBXN10 KATNA1 OS9 ADAM10 FZD9 CD40 DBR1 NUCB1 KLHL36 ZFP36L1 PPP2R5E CD58 EFHC2 IFI6 ISG20L2 FXYD7 RPH3A NEDD1 CALM3 ACTR2 EIF6 MC1R KPNA3 FSCN3 SEZ6 HTR3E ZSWIM3 CLASRP JSRP1 LIX1 VSTM2A TIPARP PCDH19 PARP12 WDR26 FXYD5 VIPR2 EBF4 CYB5A TRIP13 CRYGD PROX1 ZNF165 SRCAP PEX5L NEUROD2 RFX4 NUB1 POM121C MYL3 LMF1 SIDT1 KCNB2 MADCAM1 COPS8 NHS LTK TPD52L2 SORT1 ZNF664 PI4K2A UTRN TERT LMTK3 ARFGEF1 SBF1 HOMER1 CYGB C1QTNF4 CCDC78 FGFR3 PIGK GRK4 CCDC3 TTLL1 MPRIP UNC5A TTC29 MYBPHL CHLSN MAP3K10 PDGFB SLC24A2 IGF2BP2 RHCE SPMIP5 ZNF516 FADS1 PRTN3 GNG13 ZNF282 OGFRL1 SLC9A8 PELI3 CDO1 ARMCX5 RAD51C TOM1 ADAM19 SLC35F5 ARFIP2 CEP164 DRAM2 NEK7 PFN2 EPHA10 EID2 TRIM34 RALY ALDH1A2 NUDC HYCC2 JAK2 DHX58 MYO9B TAGLN PHPT1 SS18L2 CLTB TSPYL4 COPS7B MOSPD2 SHH SOX6 KLHL8 PSEN1 SNX10 ARPC4 PRRG3 UNC80 RUMY4 RTF1 FCGR1A ADAM15 LRIT3 GANAB CBX8 ZMYM1 CRISPLD1 CC2D2B TRIM17 YWHAZ MCRS1 CSRNP2 APLNR TMUB2 RUNX2 EPDR1 AP2B1 NOXA1 DEMA1 JAK1 NRIP2 AXIN1 CECR2 ITPKA NEURL2 EYA2 N4BP3 TMEM60 MTUS2 ARC NME7 TMEM125 SCLY SERP2 SYT2 DUSP16 LRRC57 B4GALNT3 RNF141 DRC11 PLEKHA5 ORC3 SVIP ZNF148 RGS10 PDE6C PATZ1 CRTC1 SMARCA4 CTNNA1 DPY19L2 KSR1 LITAF TBKBP1 ABHD2 FBXL15 PPP1R9B DNAH17 DRG1 SYPL2 TRAM2 CNIH4 RFX2 TBCK LTB4R FLT3LG UBAC2 ADCY5 CLIP1 VPS33B JTB ARL16 ERCC5 NACC1 ZNF185 TMTC4 GADD45A MTNAP1 ETS2 PSMD9 PON3 RAPGEF6 MAPK8 SLC35F4 ZNF384 GOLGA7 GABBR1 ITGAV ARHGEF19 EIF4B ZNF654 SLC38A10 GABARAPL1 DVL2 GSTO1 CYP46A1 SPTB NBPF1 ZNF274 ORMDL3 ZFP90 ANXA11 UBE2K ELFN1 TSC22D1 MPI EFNA3 SYT1 NAP1L2 ZNF416 FNBP1L DCAF12 RGS7 KCNA1 SHISA6 CACNA1D PLXND1 FIG4 MORN5 TBC1D1 RALBP1 EMX1 AAMP ZNF816 KDELR3 ELOF1 ADAMTS14 PML ETNK1 PGAM2 APLP1 OR2T11 SLC16A14 KIAA1217 DTWD1 GOLT1B MDP1 GABPA SRXN1 SLC15A3 UGT8 GPCPD1 IKBIP SHKBP1 PRPF39 ZNF48 SLC17A5 INO80C CCDC24 PTPRG BAZ1B ZIC4 S100A16 ANKRD35 DDX17 PRKCSH CDKN1A SKI EFEMP1 ICAM3 IP6K3 KIFAP3 EMID1 ANKRD33B SIPA1L2 SLC22A10 SNN S100B MT1X STAT3 LIX1L TRAF3 CDK2AP1 HNRNPH1 GNLY THAP9 RAD54B SNED1 GPR82 CACNG8 NFAM1 KCNK9 MKNK2 SLC12A2 ZNF784 ALPL TIPE1 MGLL ADORA1 TSC1 SYNE1 SLC6A8 CHTF18 ITGB3BP FAM153A DOCK5 LLGL1 APH1A PIK3IP1 YPEL1 POLR3G HMOX1 TBC1D2B CH25H POR CCDC28B CYP21A2 TNFRSF18 DNAJC2 PDZRN3 HOOK1 DGKE FYRD1 FZD2 ARVCF PPM1F HOMER3 TGFBR3 YWHAQ TMEM25 IFT52 ARHGEF2 TEX15 UMPS CTRL LRRC8A KPNA2 PSD3 TM9SF1 ZDHHC12 RPUSD1 LNX1 TMEM163 VRK1 R3HCC1 RARG CNKSR3 DFFA KCNK6 LINGO2 CD200R1 MAL2 VSTM2B CNP ZNF575 TRIM16 PSMD10 RUNDC1 RTTN APOL2 GLIS3 WRNIP1 ITGB1BP1 GNGT2 MXRA8 MAP1B KCNG1 MID1 PRPF4 SH3D19 KLHL12 SNTA1 VPS37A COLEC12 KLHDC9 FAR2 BCAR1 SMARCD3 CDK14 MST1R PRSS27 HMGCR FAM81A ETV6 SIGLEC8 KCNC1 TTC27 TMEM64 ASB2 HCN3 NUDCD3 JUND NAPEPLD ZKSCAN3 GRIN2A CHKB ELF4 IL4I1 MTMR3 CCDC74B BIN2 NEK6 BMP8B EPS8L2 RIN2 ZNF211 NHLRC2 DNAJC1 KCNK13 CASP7 MEIS2 ELMO2 ZNF143 FBXO36 RNF214 DDT APBA3 ESR2 ARMC6 UBE2V1 HPN SLC30A5 RCAN1 ATP1A4 RIC8A KCTD5 DRG2 OPRM1 LRCH1 NUDT16L1 SH3BP5L BTBD2 KBTBD3 PPFIA2 NKTR ZNF789 CALN1 PHF21A GRN CCNB1 ZNF410 SMARCE1 EFNA5 EVI2B XAF1 BATF PPIL4 MAPK11 ATP1B1 SMPD2 GOLGA8A HACE1 ATP11C FTL DIO2 ZCCHC9 NCF1 WDR19 SLC33A2 SYNGR1 ARPC5 UBQLN4 SLC22A23 RGS14 CRYGA TCFL5 FARSB PDE1A DCDC2B GPR17 ANAPC1 RAB5C PODXL PAIP2B ACOT8 RABGAP1 KCNJ4 PHF23 ENTREP2 ZNF121 TBCC CELSR1 DDB2 RECK REEP2 ZNF382 STK38L ZFHX3 MED4 HBA1 CCT7 AHSA1 SMAGP MADD GNG3 HMGCS1 FCGBP RHOG CORO1A VMAC COL5A3 MATCAP2 ZNF497 ZWILCH KCNK12 RGL3 APH1B ASPH ATP6V1D IRS1 PPID AGBL2 PJA2 TINAG NFATC2 STIM1 MYH7B NEDD9 TP53 STON2 ARF3 SLC30A10 TTC5 WIPF2 NLRP3 FOLR2 CRYBB1 STX10 BRD10 PSMG2 MAN1A1 EEF2K KIF17 PPM1B RAPH1 C11orf42 AMBRA1 GAL3ST4 IRF2BP2 EGR1 IL2RA RALGAPB GLRX ARHGEF18 NOD1 TMEM161B USP49 GEMIN6 GBGT1 MAP7D1 FOXF2 CARD6 SUMO3 THAP3 PEX14 ANXA4 CIDEA DNAH5 CHRM5 FBXO42 FXYD6 GCH1 PRPF3 MAPT PSMD5 SMG7 SAT2 MRAP2 GSTA4 CDYL RAB11FIP1 CSAD KDM4B C17orf100 SRP72 ABLIM1 RIMS4 PKIG APOL1 CD68 DYRK2 CD302 CNTNAP1 SH3GL3 CSNK1G2 MAN1C1 APBB1 GBE1 HSD17B14 RND3 PANX2 PELI1 CDK18 SPDYE5 PGAP2 SSH2 ATF7IP ERCC3 GPR88 AS3MT ZDHHC11 RASSF7 C3orf18 FAIM2 TMEM161A NHSL2 PAAF1 DDHD1 RCL1 TNIP2 MKRN1 ZC4H2 CRADD HTT EFNA4 RANBP17 CALCR SOD3 REXO4 FIBIN THRA DPYSL4 SAMD15 PARVG SEC61A2 PLXNA1 IDO1 CYTH4 EXOSC4 ATAD2 SLC26A4 ZNF846 CNTN3 ABCA8 FEN1 SLC45A1 PTPRT TECPR2 SPATA13 LGMN CRLF1 SPRY2 CALR HES6 ERGIC1 CPD CRTAP SGK3 LRP2 INO80E ANKS3 HORMAD1 CA9 TM2D3 VPS37B TNFAIP8 SDCCAG8 MBD6 ASTL DNAJB12 TRAF3IP2 RPRML KLHL2 MAFB IGFBP2 POMP MATN1 TGM1 RAD9A STK39 DLX1 THAP7 CTSK TMEM59 PRKD3 METTL3 PTP4A3 ATP6AP2 PEMT ALOX5 PDYN GABRD HEYL ARHGEF33 NECAB3 TP53TG5 COL4A2 SCARB2 TRIM38 PLSCR2 MON2 LIG1 NCKAP1L STUB1 C11orf65 DNMT1 GRIK2 SREBF2 NIPBL SLC11A2 PAFAH2 GDAP1L1 MCAM AP2M1 PLCE1 GPR108 RILPL2 MYD88 PLCD1 HS1BP3 PAQR9 ABCG4 FBXL7 PDE3B ALMS1 AFAP1L2 ADSL SH3PXD2B PIK3R1 NSMCE2 DOHH KIF22 SPOCK2 DPP4 GLG1 SLC26A8 FOXN2 PEBP4 TLR3 COPS6 INPP5J IL10RB SLC35A2 IKBKE ARID1A WFDC1 RNF167 ITM2C ZNF326 LIFR GNS TRAF3IP3 TMEM63B PPP1R3A CAPN10 ZNF420 PTDSS1 TANC2 ATG13 SLK PLAT NUF2 FEZ1 ST7 FAM177B ITPK1 ZNF488 P4HTM RGP1 FAH SERPINB1 SRM SLC22A14 TLE3 FAM194C CCDC117 CCDC88B PHACTR3 KIAA0319 TOB1 RNF157 HYCC1 MORC2 HFE ITPKB SECISBP2L NKAIN3 SALL2 KDM3A SLFN12 ADD2 RANBP9 RNF34 C2orf81 DLX5 SNX5 DNAH11 RIN3 SGK1 STRN BST2 UNC119 FBXO33 SNX13 IGFBP4 C9orf85 GTSE1 PYDC1 NF2 PPP1R15B CACNG6 EPSTI1 FXYD4 CDC27 GSTO2 YKT6 MT1M CLSPN CNN2 TNFRSF6B ZNF580 RGMA GSG1L CTXN2 TSHR LRRTM1 STXBP2 ZNF677 FANCA COPS3 PRDM6 OSTM1 MFAP3 TTYH1 GALNTL5 TSN RXRB UBAC1 YAF2 CGRRF1 RNF216 MARVELD1 ATP2B4 ZGLP1 PDIA3 STK11IP LMO4 BDNF COL23A1 LIMA1 GPD1L FRYL ATP6V1G1 MAK SLC5A2 USP47 GOLGB1 PRKG1 CLN8 SEMA6D FNBP4 TIGD1 SYCE2 RHOJ TFAP2C HNRNPH2 KAT2B SLC45A4 RAPGEF5 PHLDA1 ZNF30 OLR1 NLK SNX21 PLIN3 DGKI PIGQ OCM BMPER CCT4 SLC4A3 LY6E HHIP TBC1D22A CKAP4 TSPAN33 KCTD20 MTAP PARP9 NCOR1 ANKRD22 GABRA4 PRDM16 GNB5 ZNF708 TP53BP1 ZNF860 ADCY7 ISLR2 ACAP2 FAIM PARP4 PTPRH BLOC1S3 NOVA2 CDC14A TMEM38A IRF7 TMED2 DPYD AKAP13 GRIN3A TIPE3 GDNF TMC7 TYW1 GPATCH1 TRMT6 KCNA2 GAP43 SPIB RNF207 KLHDC8B SESN3 QTMAN FKBP1B LGALS9 RNF130 GSTM2 NOL3 FEM1B ZBTB48 TPT1 STK36 QSER1 RHBDD3 AGAP9 ZNF517 ATP6V0A4 STRADB CCT8 NAV3 NINJ2 AGPAT1 SNX3 TSLIG3C PRRX1 TRMT2A MT1A LUC7L3 TMEM183A BFSP2 POLH YY1 TRPM1 RCCD1 ZMAT4 DNHD1 HUNK TLE1 KDM1B NRP1 LMTK2 DPT CCT5 RASGRP1 PSD2 RAB19 RASA2 DALRD3 ATF7 TDRD5 BPNT1 ZDHHC9 MOXD1 NNMT PAN2 E2F1 SLC5A11 TFDP1 DOK7 PPP1R13B CAMK2N1 SENP5 INPP5E SH2D4A ARHGAP8 CNTN4 DDX41 PLEKHA1 DDX54 DNAJC13 NELL1 TGOLN2 NSUN5 CPM EPB41L1 IWS1 PIM1 ACYP2 AMPD3 INF2 PLIN2 PSAP KBTBD11 TM7SF3 LMBRD1 CEP250 SPATC1 MYO15A SLC11A1 GPC6 DENND4B TRAPPC4 SRD5A1 HIP1 TYW3 OLFM3 PBX3 FIGNL1 OLFM2 WIPF3 MSI2 STT3A CACNA1C DNAJC27 SF1 SCRIB GNG2 RFX1 RIMKLB RHBDL3 PLEKHA4 GIPC1 ABTB1 CAPN7 GOSR1 HDDC3 ENPP2 ADAMTS3 SLC41A1 C12orf76 CPNE2 TDRD3 GLRA3 OSBPL9 NKD2 SLC37A2 HPS6 KLHL11 GPATCH4 POLE3 TMEM200C ZNF638 PHKA1 GALNT13 IFFO1 PFKP LAIR1 APAF1 MMP24 SLC38A7 ZDHHC8 ALPK3 SORBS3 SLFNL1 ST3GAL5 ADAMTSL3 PRNP IFNGR2 ABI1 DTNA RHBDD1 NETO1 DLEU7 LPCAT1 EXTL1 SLC22A3 MYO6 PAX6 MED16 LOXHD1 TRAPPC5 HSF4 SUSD5 GFPT2 ST3GAL6 FLOT2 CCDC47 TEX264 LPAR2 CLTC RBM8A SLC5A12 DDIT4 TRAK1 SEC14L1 MAML2 RBP1 SYTL3 PHYHD1 ANKRD42 CASP4 C2orf80 NME1 NTN1 SIGMAR1 TOR2A ESRRB ABCG1 LPIN1 FADS6 ALKBH6 PAPLN CDH20 CCDC25 PEA15 XAB2 TGFB2 TRAF1 HSD3B7 RREB1 XRCC3 NT5C ANKFY1 TLN2 SUSD3 CNTN5 MARK2 RAB34 CUX2 SLC16A9 GJC1 ELOVL2 PPM1E PCSK1 CCDC40 UBTD1 TC2N REPS1 CEACAM19 WAC EXOC2 UNC13C GATAD2B SNX29 SGCE AGFG2 MTHFR CLEC16A FBXO46 PPP2R2B PPP1R16A TMPO GREM2 DHDDS PTPRA BRPF3 FAM3A PANK4 SGSM1 PSMA1 SSPN GRM1 GBP7 TSG101 ATP6V0A1 FOXC1 ENGASE BCORL1 PTGFRN KIAA0753 C11orf24 CATSPER2 ATN1 GOLGA6L9 DIRAS1 TNFRSF10B TMEM41B CLDN15 CARHSP1 NDE1 MTDH TMEM98 CDC14B RAP2A CAP1 URM1 SMG6 PLEKHH3 CLEC2D DCLK1 PPP1R13L RUSC1 SPMIP3 NIPAL2 SDF4 FEZF2 COG4 CHML CFB FBLL1 FAS UBN1 RAE1 DAPK2 CTDSPL MYL9 SNAPC5 PCF11 MYC FARP1 ASB15 SNX18 RTN4 NCOA5 LRFN3 CXCR4 GRM7 UBE2G1 ADPRHL1 SLC2A10 ASB4 PACRG PAFAH1B1 MEF2D USP46 EHD2 ATXN1 HSP90AB1 PLEKHJ1 MNAT1 DAB1 USP54
